Paper: PMC9481182
Source: Rummagene, which extracts columns of genes from supplementary tables. Genes are given as human symbols even where the study used another organism, and not in the table's order.

Column: ppat.1010743.s008.docx-0-Target_Gene
Caption: **S3 Table**  RT-qPCR primers.(DOCX)  Click here for additional data file
Genes (17): DNAJA1 GLYR1 IFIT1 ISG15 MOV10 MRPS26 MRPS9 NME1 NUCLEOLIN OAS2 PABPC1 PABPC4 POLDIP2 RPS11 STEEP1 UPF1 YBX1

Column: ppat.1010743.s007.docx-0-Gene_Symbol
Caption: **S2 Table**  siRNAs.(DOCX)  Click here for additional data file
Genes (14): DNAJA1 GLYR1 MOV10 MRPS26 MRPS9 NME1 NUCLEOLIN PABPC1 PABPC4 POLDIP2 RTRAF STEEP1 UPF1 YBX1
